Source: Rummagene, which extracts columns of genes from supplementary tables. Genes are given as human symbols even where the study used another organism, and not in the table's order.

Genes (137): ATXN1, SOD2, APBA1, ACVR2B, MAPK1, KLHL7, NR4A3, RMND5A, ZNF738, MPLKIP, ST6GAL1, HIPK2, ATP2B1, SRSF1, CD28, SERINC3, EI24, CHID1, NHLRC2, CHD8, CCDC28B, SLC30A6, PIAS2, HECW2, PPP2R1B, WDR36, TMC7, ZBTB20, RNF152, ESR1, RABGAP1L, GPC4, C12orf60, ODC1, OSMR, FNDC3B, FHL2, SRGAP1, SULT1B1, MCL1, KLF6, CUX1, RAC1, ETV6, HMGB1, TAOK1, NR2C1, EEIG1, SSR1, CCNG1, DDX21, NFIA, WAC, ABHD2, ERP29, NSUN5, NUFIP2, CLIC2, ZNF473, AFF1, NCDN, EEF1A1, CD164, CDKN1A, MRM1, NSF, SF3A1, RAB3IP, ATF3, HSPA4, NELFB, FYRD1, INSR, CLCN5, SURF4, NUCKS1, SLC7A2, HP1BP3, FMNL3, CCNE1, WDR43, SCD, PRKAR1A, ITPRIP, NCK2, NRG1, CHI3L1, ACSS1, BKGD, POU2F1, RBMS1, TGFBR1, NFIB, WBP2, CIITA, RGS5, TNPO1, LNPEP, SMC1A, TBCEL, RREB1, ZMYND8, KLF13, SLITRK3, ENTPD1, LPP, AK4, NAMPT, VPS36, CREB5, TC2N, ZFP36L1, FBXO7, GNS, IFNAR2, PBX1, ANGEL1, CLIC4, ASH1L, TFB1M, SERPINA4, ZNF621, SH3TC2, FEM1B, LDLR, AMER1, DPY19L4, GOLT1B, IL15RA, KRIT1, EIF5, TOB1, VAPA, SAA2, CPEB3, MCTS1, CLCF1
Column: GRP2022-3200932.nxml--ceRNA_regulatory_network_1
Caption: included in the ceRNA network study. A total of 54 circRNA–miRNA interactions were identified (**Table 1**)  NASH-related ceRNA regulatory networkLOXBTNL9NUDT8NINDUSP7PIK3CGXRCC1NCKAP1MMDAP4B1VKORC1CTTNKLHL24POLIATF5ABCG2CHST11CD109RMND5AUHMK1PCBP2NFIBRAB34UBXN2ALAPTM4AKLHDC10ZBTB20PLEKSCDUBE2HZFP36L1VAPAZNF248SH2B3TMEM98ZNF585BRHOCMYO1DZNF614TAOK1TRIM66EEF1A1ARF6ATXN1SOX5IGF2APOL6C1orf21FAM126BGABPB1STMN1MTHFD2CCNE1GXYLT1NAGKDENND4CFIGNMIB1PIK3C2AHELZC5orf15PLS1CREBRFTNFSF13BGPR65SMAD2RAPH1PCDH9NUFIP2CCND3TGIF1PRCPHNRNPDLFYNAJUBAPPP3CASOBPCTTNBP2NLNDFIP2COL14A1ETS1WASF2AP1S2CCND2NFATC1DBNLZBTB44TMEM63BNELFBZNF747EFNB1PBX1UBE2IPDRG1ST3GAL1NME3DBTAK3CBX3ERLIN2FAT3NFIXMGMTPAQR8PTPASLC39A1PDE1BSYNE2SPG7SDC1SMPD1ERBB2TBL1XR1ZBTB4CLUGPC4IL10RAKDRRECQL5FPR1NREPPHKA1PDE3AABCC6ARRDC1LRRC75BUBE2ZSLC47A1FSCN1SRGAP1QKIPRICKLE1CTDSP1AFAP1HIC2PITPNAPTPRTZBTB38ENTPD1AP2B1GUCD1SMG6FBXO44GCKMPLKIPNRP2PMPCBEXOC6BNUCKS1PIK3R3MECP2ZER1ARSDIGFBP5RNF146PMAIP1COTL1ADAMTS5KREMEN1TMEM254CLDN10ADCY1EIF2S3LZTS2COL6A2CAMK2GRRP1BCDIPTWDR33CD248ZDHHC8HIC1

Genes (172): ZNF614, IL10RA, PCDH9, MIB1, TRIM66, HIC2, NFIX, ARSD, HYCC2, SOX5, KLHL24, FAT3, NUFIP2, CHST11, SH2B3, FYN, ARRDC1, PDRG1, MGMT, VAPA, CCNE1, PRICKLE1, MMD, RAB34, PITPNA, SMPD1, MTHFD2, SRGAP1, TBL1XR1, ZBTB44, ABCC6, RAPH1, UHMK1, HELZ, ETS1, PMAIP1, CTDSP1, NIN, MYO1D, SOBP, CLDN10, DBT, PAQR8, PIK3C2A, LZTS2, QKI, UBE2Z, STMN1, FSCN1, FBXO44, CTTNBP2NL, CTTN, APOL6, ZNF585B, POLI, ZBTB38, ZBTB20, EFNB1, CBX3, CD109, PRCP, ATXN1, KREMEN1, COL6A2, PHKA1, UBE2H, AP1S2, TMEM254, SMG6, CAMK2G, GXYLT1, SLC39A1, AJUBA, ERLIN2, ZNF747, GUCD1, SLC47A1, CCND2, ABCG2, DUSP7, IGF2, COL14A1, ZNF248, SYNE2, ZER1, C5orf15, ENTPD1, ZDHHC8, TMEM63B, NUCKS1, TMEM98, NCKAP1, PDE3A, BTNL9, NRP2, LAPTM4A, CLU, PPP3CA, GABPB1, RMND5A, PIK3R3, PTPRT, MECP2, NFIB, ADAMTS5, AFAP1, LRRC75B, TAOK1, CREBRF, RNF146, RECQL5, CDIPT, KDR, SMAD2, NUDT8, GPR65, PTPA, RRP1B, SPG7, EXOC6B, KLHDC10, WASF2, TGIF1, PMPCB, ATF5, NELFB, LOX, PBX1, WDR33, UBXN2A, COTL1, GPC4, SDC1, HNRNPDL, CD248, SCD, EIF2S3, EEF1A1, NREP, AK3, NAGK, NME3, DBNL, AP4B1, ARF6, DENND4C, TNFSF13B, FPR1, RHOC, PIK3CG, PCBP2, AP2B1, CCND3, NDFIP2, ADCY1, C1orf21, VKORC1, ZBTB4, UBE2I, PLEK, ST3GAL1, HIC1, PDE1B, XRCC1, FIGN, ZFP36L1, ERBB2, IGFBP5, MPLKIP, PLS1, GCK, NFATC1
Column: GRP2022-3200932.nxml--Unnamed_3

Paper: PMC9282983
